Paper: PMC12602339 (part 2 of 2)
Source: Rummagene, which extracts columns of genes from supplementary tables. Genes are given as human symbols even where the study used another organism, and not in the table's order.

Column: 41388_2025_3595_MOESM9_ESM.xlsx-Sheet1-Unnamed_3
Genes (2059): AAAS AACS AADAT AASDHPPT ABCA1 ABCB8 ABCE1 ABCF2 ABCF3 ABHD16A ABHD17B ABHD18 ABHD2 ABL1 ABRAXAS1 ACAT2 ACBD4 ACIN1 ACO2 ACOT7 ACSL3 ACSS1 ACTB ACTMAP ACTN1 ACTN3 ACTR5 ADAM22 ADAMTSL1 ADAR ADK ADM ADPGK AGAP3 AGBL3 AGBL5 AGPAT1 AGPAT4 AHCTF1 AHSA1 AIMP1 AJUBA AK6 AK9 AKAP13 AKAP3 AKAP6 AKIRIN1 AKIRIN2 AKR1B1 AKT1S1 ALDH16A1 ALG10 ALG3 ALG5 ALKBH7 ALS2 AMACR AMD1 AMOT ANAPC10 ANAPC15 ANAPC5 ANG ANGEL2 ANK2 ANK3 ANKFN1 ANKHD1 ANKHD1-EIF4EBP3 ANKMY2 ANKRD11 ANKRD12 ANKRD24 ANKRD28 ANKRD34A ANKRD37 ANKRD50 ANKS3 ANO6 ANP32E ANXA2 ANXA5 AOAH AOPEP AP1B1 AP2A1 AP3D1 AP3M1 AP3M2 AP5M1 APAF1 APBB2 APEH APELA APEX1 APLP1 APOM APPL2 ARB2A ARHGAP1 ARHGAP25 ARHGEF17 ARHGEF26 ARID1A ARID4A ARIH2 ARL13B ARMC5 ARMH4 ARNT ARPC5L ARPIN ARPIN-AP3S2 ARRB2 ARRDC3 ASAP1 ASF1B ASH2L ASL ASNS ATAD2 ATF2 ATF4 ATF5 ATF6 ATF7IP ATG10 ATG16L1 ATG3 ATP11A ATP13A4 ATP1A1 ATP1B1 ATP2C1 ATP5F1A ATP5F1B ATP5PO ATP6V0C ATP6V1A ATP6V1G2 ATRAID AUTS2 AXIN2 B2M B3GALNT2 BABAM1 BACH2 BAG6 BANP BAZ2B BBIP1 BBS9 BCAR3 BCAS3 BCAT1 BCL2L1 BCLAF1 BCO1 BFSP1 BHLHE40 BICD2 BIVM BLOC1S6 BMF BNIP2 BORCS7 BORCS8 BORCS8-MEF2B BRCA1 BRD2 BRD8 BRIX1 BRMS1L BSCL2 BSDC1 BSG BTBD3 BTF3 BTF3L4 BTN3A1 BUD23 BUD31 BYSL BZW1 BZW2 C10orf143 C11orf24 C12orf57 C12orf76 C19orf38 C1GALT1 C1QTNF2 C2orf15 C2orf42 C2orf81 C6orf52 C6orf62 C7orf25 C8orf76 C9orf43 C9orf85 CAAP1 CAB39L CABLES1 CACUL1 CALCOCO1 CALM1 CALM2 CALU CAMK2D CAMSAP2 CAND1 CAPRIN1 CARD10 CARF CARM1 CARS2 CBLB CBLL1 CBR4 CBX1 CBX2 CBX3 CBX8 CBY1 CCDC107 CCDC12 CCDC124 CCDC127 CCDC14 CCDC171 CCDC18 CCDC191 CCDC28A CCDC40 CCDC43 CCDC47 CCDC7 CCDC71L CCDC88C CCDC9 CCDC90B CCDC97 CCN1 CCN2 CCNB2 CCND1 CCND3 CCNG2 CCNL1 CCNT1 CCNT2 CDC14A CDC23 CDC25C CDC40 CDC42EP4 CDC42SE1 CDC45 CDC50A CDC5L CDCA2 CDCA3 CDCA7 CDCA7L CDH2 CDH3 CDH9 CDK1 CDK19 CDK2AP2 CDK4 CDK8 CDV3 CEBPZ CELSR1 CENPA CENPO CENPP CENPT CENPU CEP120 CEP170 CEP350 CEP41 CEP70 CEP89 CEP95 CERS5 CFAP418 CFDP1 CGGBP1 CHCHD3 CHCHD6 CHD2 CHD9 CHEK1 CHEK2 CHMP7 CHP1 CHRNB1 CIAO2A CIC CIMIP6 CIP2A CKS1B CLASP1 CLCN3 CLDN7 CLHC1 CLIC1 CLIP1 CLK1 CLN3 CLNS1A CLP1 CLPP CLSPN CMC1 CMKLR2 CMSS1 CNBD2 CNEP1R1 CNNM2 CNOT1 CNOT12 CNOT3 CNOT7 CNOT8 CNOT9 CNPY2 CNTN1 COA1 COA6 COBLL1 COG1 COG2 COL17A1 COMMD3 COPB2 COPS3 COPS7A COQ7 CORO7 COX15 COX20 COX5B COX7C CP CPEB4 CPSF6 CRACDL CRAMP1 CRCP CREB3 CREB3L4 CREBZF CREM CRIPTO CRISPLD1 CRKL CRNKL1 CRTC2 CRY2 CRYZ CS CSNK2A1 CSRP1 CTDNEP1 CTH CTNNBIP1 CTNS CUEDC1 CUL2 CUTA CUTC CXCR4 CXXC1 CXXC4 CYB561A3 CYB5D1 CYLD CYP4F11 CYTH1 CYTH2 DAB1 DAD1 DAPK3 DAXX DAZAP1 DCAF11 DCP1B DCT DCTN1 DCTN5 DCUN1D3 DCUN1D4 DCX DCXR DDB2 DDIAS DDIT4 DDOST DDR1 DDX10 DDX11 DDX18 DDX39B DDX3X DDX41 DDX42 DDX5 DDX60 DECR1 DENND2B DEPDC4 DESI2 DET1 DGCR8 DGKA DHFR2 DHPS DHX36 DHX38 DIAPH1 DIAPH3 DIRAS2 DKK1 DKK2 DLG3 DLG4 DMAC2 DMXL1 DNAAF10 DNAAF19 DNAAF4 DNAH2 DNAI7 DNAJA3 DNAJB1 DNAJB12 DNAJB2 DNAJB4 DNAJB9 DNAJC1 DNAJC14 DNAJC30 DNASE2 DNM2 DOCK4 DOHH DOLPP1 DOP1B DPAGT1 DPH3 DPP3 DPP9 DPYSL2 DPYSL3 DRAM1 DRC1 DRC10 DRC3 DRC9 DRG1 DRG2 DSC2 DSCC1 DTD2 DTL DUSP10 DUSP11 DUSP16 DUSP19 DUSP6 DXO DYNC1I2 DYNLL1 DYRK1B DYRK2 DZIP3 E2F3 E2F7 EBAG9 EBF1 ECHDC1 ECT2 EDEM3 EDIL3 EEA1 EEF1A1 EEF1E1 EEF2 EEIG1 EFCAB7 EFHC1 EFTUD2 EGF EGFR EGLN3 EHBP1 EHD3 EIF1 EIF2AK3 EIF2B5 EIF2D EIF2S2 EIF3B EIF3H EIF3K EIF3M EIF4A2 EIF4A3 EIF4B EIF4ENIF1 EIF4H EIF5A ELAVL2 ELF3 ELOVL4 ELP5 ELP6 EMC4 ENAH ENC1 ENGASE ENOPH1 ENOX2 ENPP2 ENSA EPB41L1 EPB41L2 EPB41L4A EPC1 EPC2 EPDR1 EPRS1 EPS8 ERC1 ERCC1 ERCC3 ERCC6 ERCC6L2 ERH ERI2 ERLIN2 ERP44 ERVK3-1 ESCO2 ESYT1 ETFBKMT ETFDH ETNK2 ETV4 ETV6 EVI5L EXD1 EXOSC3 EXOSC4 EXOSC8 EXPH5 EYA1 FAAP24 FADS1 FADS2 FAF2 FAHD1 FAM111B FAM117A FAM133B FAM13C FAM161A FAM168A FAM168B FAM169A FAM174A FAM174B FAM177A1 FAM181A FAM187A FAM193A FAM222A FAM47E FAM53C FANCC FAR1 FARP1 FBXL19 FBXL5 FBXL6 FBXO11 FBXO15 FBXO16 FBXO28 FBXO45 FBXO8 FBXO9 FBXW7 FCSK FDPS FDXR FEM1A FEN1 FER FERMT1 FGD6 FGF3 FGFBP3 FIG4 FIZ1 FKBP14 FKBP2 FKBP3 FKBP7 FKBP8 FKBPL FLAD1 FLVCR1 FMC1-LUC7L2 FMN1 FMN2 FNDC3B FOS FOSB FOXM1 FOXN2 FOXN3 FOXP2 FOXP4 FREM2 FUZ FXR2 FYTTD1 FZR1 G3BP1 G3BP2 GABARAP GABRB3 GALNT6 GANC GAPDH GAR1 GAS1 GATAD2B GATB GDE1 GDF9 GFPT2 GINM1 GLCE GLI3 GLIS3 GLRX5 GLUL GMPR2 GNAL GNB2 GNL3 GOLGA1 GOLGA5 GOLGB1 GOLPH3 GOLT1B GON4L GORASP2 GOSR2 GPATCH2L GPATCH4 GPBP1 GPC6 GPM6A GPNMB GPR141 GPR160 GPR19 GPR63 GPSM2 GPX8 GRB2 GREB1L GRHL3 GSK3A GSTCD GTF2A1 GTF3C5 GTPBP1 GTPBP8 GUCD1 GUF1 GYS1 H1-4 H2AC11 H2AC21 H2AC4 H2AC7 H2AC8 H2BC11 H2BC5 H3-3A H3C6 H4C2 H4C3 H4C5 HACD2 HADHA HADHB HAGH HAPSTR1 HAUS6 HBP1 HDAC4 HDAC7 HDHD5 HDIP1 HDLBP HEATR1 HECTD1 HEG1 HELLS HELQ HES2 HEXIM1 HGH1 HHEX HIBADH HINT2 HINT3 HIPK1 HMBOX1 HMBS HMG20A HMGA2 HMGB1 HMGB2 HMGCL HMGCR HMGN4 HNRNPA0 HNRNPA1 HNRNPA2B1 HNRNPD HNRNPH1 HNRNPL HNRNPU HNRNPUL1 HOXA1 HOXA7 HOXC13 HSCB HSD11B1L HSD17B12 HSDL2 HSP90B1 HSPA1B HSPA5 HSPA8 HSPA9 HSPD1 HSPE1 HSPE1-MOB4 HSPH1 HUWE1 HYAL2 HYCC1 HYCC2 HYOU1 ID2 IDH1 IDH3B IER2 IFI16 IFRD1 IFT20 IFT22 IFT52 IFT57 IFT88 IGF1 IGF1R IGF2BP2 IGF2BP3 IGFBP2 IGFLR1 IGSF8 IGSF9 IKBIP IL1RAP IL23A IL4I1 ILF2 ILF3 IMMT IMPG1 ING1 ING3 INO80 INO80C INO80D INSM1 INSYN2B INTS1 INTS10 INTS12 INTS2 INTS9 INTU INVS IP6K2 IRF1 ISL2 ISY1 ISY1-RAB43 ITFG1 ITGB3BP ITGB8 ITPK1 ITPR3 ITPRID1 ITPRIP IWS1 JARID2 JMJD1C JMY JPT1 JSRP1 JUND JUP KARS1 KAT5 KAT6B KAT7 KATNB1 KBTBD2 KBTBD3 KCNAB1 KCNF1 KCNK1 KCTD10 KCTD13 KCTD9 KDM2B KDM3A KDM4B KDM4C KDM8 KDSR KERA KHSRP KIAA0586 KIAA0753 KIF1B KIF20A KIF20B KIF21A KIFC1 KLF11 KLF4 KLHDC10 KLHL22 KLHL24 KMO KMT2A KMT2B KMT5A KMT5B KMT5C KPNA3 KRR1 KRT15 KRT80 KRTAP3-1 KXD1 L3MBTL3 LACTB2 LAMTOR2 LANCL2 LARP1 LARP4 LASP1 LBH LCA5 LCMT2 LDHA LDLR LEMD1 LEMD3 LENG1 LETM2 LGALS8 LIAS LIAT1 LIMCH1 LIN54 LIPG LMAN2L LMBRD2 LMNA LMO4 LMO7 LNX2 LONRF1 LPCAT4 LPIN2 LPIN3 LPP LRIG1 LRP10 LRP2BP LRP6 LRRC1 LRRC28 LRRC40 LRRC41 LRRC49 LRRC8B LRRC8C LRRTM3 LRTOMT LSG1 LTA4H LUM LYRM1 LYRM2 LYRM7 MACC1 MACF1 MAD1L1 MAEA MALSU1 MAN2C1 MANEA MAP1B MAP3K11 MAP3K14 MAP3K3 MAP3K9 MAP4K1 MAPDA MAPK10 MAPKAPK5 MAPKBP1 MAPT MARCKS MASP1 MAT2B MATCAP2 MATR3 MBD6 MBOAT7 MBTD1 MCCC2 MCEE MCL1 MCM6 MCRIP2 MDH1B MED11 MED12 MED18 MED19 MED20 MED23 MED24 MED25 MED26 MED29 MED8 MEF2C MEIS1 MEIS2 MEN1 MEPCE METTL13 METTL26 METTL4 MEX3A MEX3C MFGE8 MFN2 MFSD11 MFSD8 MGAT1 MGME1 MGST3 MICAL1 MICAL2 MICOS13 MICU2 MID1 MIDN MINDY1 MINDY2 MISFA MLEC MMAB MMADHC MND1 MNT MOB1B MOB4 MON2 MORF4L1 MOSPD3 MPDU1 MPHOSPH10 MPND MPV17 MPV17L2 MRAS MRO MROH8 MRPL11 MRPL24 MRPL34 MRPL35 MRPL39 MRPL50 MRPL51 MRPS11 MRPS12 MRPS18B MRPS18C MRPS22 MRPS23 MRPS27 MRPS31 MRRF MSANTD3 MSH5 MSL2 MSL3 MSMO1 MSTO1 MT-ATP6 MT-CYB MT-ND1 MT-ND2 MT-ND3 MT-ND4 MT-ND4L MT-ND6 MTAP MTERF1 MTF1 MTG1 MTHFD1L MTMR4 MTMR9 MTOR MTPN MTR MTTP MTX1 MVB12A MVK MXD3 MYADM MYBL1 MYC MYCBP MYH14 MYH9 MYNN MYO10 MYO1E MYO9A MYORG MZF1 MZT2A NAA35 NAA38 NAA50 NAALADL2 NAB2 NACC1 NAGK NAIF1 NAPA NBAS NBEAL2 NBN NBPF1 NBR1 NCAPD2 NCBP1 NCK1 NCLN NCOA3 NCOA4 NCOA7 NDC80 NDST4 NDUFA11 NDUFAF4 NDUFAF7 NDUFAF8 NDUFB10 NDUFB3 NDUFB9 NDUFS2 NDUFS7 NDUFV3 NECTIN1 NECTIN3 NEDD8 NEDD8-MDP1 NEDD9 NEK2 NEK8 NELFA NELFE NEMF NEMP1 NEU1 NFATC4 NFE2L1 NFKBIL1 NFKBIZ NFYA NHP2 NICN1 NIPA2 NKAPD1 NLGN1 NLGN2 NLK NME4 NOL3 NOL8 NOLC1 NOP10 NOP9 NPHS1 NR1D1 NR1D2 NR1H2 NR2F1 NR4A2 NRBP1 NRDC NREP NRF1 NRG1 NRP1 NRP2 NRXN3 NSUN3 NSUN6 NT5C3A NTPCR NUCLEOLIN NUDCD1 NUFIP2 NUMA1 NUP107 NUP160 NUP37 NUP43 NUP62 NUP88 NUSAP1 NUTM1 NVL NXN NXPE3 OARD1 OAS1 OAZ1 ODR4 OGA OIP5 OLFML3 OMD ORMDL2 OS9 OSBP OSGEPL1 OSGIN2 OTUD4 OTUD5 OXNAD1 OXSR1 PABPC1 PACSIN2 PAF1 PAFAH1B3 PAFAH2 PAK1 PALB2 PALLD PAN2 PANK2 PANK3 PANX1 PAQR4 PARP16 PARP2 PARPBP PARS2 PARVG PATL1 PATZ1 PBLD PBRM1 PBX1 PCBP1 PCBP3 PCDH18 PCDHGC4 PCLAF PCLO PCM1 PCNA PCNP PCNX3 PCNX4 PCSK1 PCSK4 PCYT1B PDAP1 PDCD10 PDCD2 PDCD7 PDE4D PDE7A PDHB PDK1 PDLIM5 PEAK1 PER1 PEX1 PEX13 PEX39 PEX5 PFDN4 PFDN5 PFN2 PGP PGRMC2 PHAX PHF1 PHF12 PHF14 PHF5A PHIP PHLDA1 PHLDB2 PHLPP1 PI4KB PIF1 PIGF PIGG PIGL PIGN PIGO PIGV PIH1D1 PIH1D2 PIK3C2A PIK3R2 PIMREG PIP4P1 PIPOX PJA2 PKM PKMYT1 PKNOX1 PLAA PLCXD2 PLEKHA8 PLEKHG2 PLEKHJ1 PLK3 PLOD3 PLPP5 PLXNB1 PMVK PNISR PNKD PNO1 PNPLA8 POC1B POGLUT2 POLDIP2 POLDIP3 POLE3 POLG POLQ POLR1C POLR1D POLR1G POLR2A POLR2H POLR3B POLR3C POLR3K POU2F1 POU3F2 PPAN PPAN-P2RY11 PPFIBP1 PPM1B PPM1G PPM1H PPME1 PPP1R10 PPP1R12C PPP1R13L PPP1R3F PPP2R3C PPP2R5B PPP2R5E PPP4R3A PPP6R1 PPRC1 PPT1 PQBP1 PRAG1 PRC1 PRDM1 PRDM10 PRDX1 PREB PRIM2 PRKCH PRKRA PRKRIP1 PRMT1 PRMT5 PRMT8 PRORP PRPF31 PRPF4 PRPF40A PRR11 PRR14L PSMA1 PSMA4 PSMB1 PSMB3 PSMB5 PSMD3 PSMD4 PSMD8 PSMD9 PSME2 PSMG4 PSPH PTHLH PTK2 PTK2B PTPA PTPN13 PTPN14 PTPN23 PTPRB PTPRG PTPRO PTPRR PTRHD1 PUS7L PUSL1 PWP1 PWWP2A PXYLP1 PYROXD1 PYROXD2 QPCTL QTRT1 R3HDM1 RAB11B RAB14 RAB18 RAB19 RAB1A RAB23 RAB2B RAB35 RAB38 RAB3C RAB4B RAB5IF RAB8B RABAC1 RABEP2 RAC1 RACGAP1 RAD1 RAD17 RAD21 RAD23B RAD51B RAD52 RAD54L RAF1 RAP1B RAP2B RBBP4 RBBP5 RBBP6 RBBP9 RBM10 RBM26 RBM39 RBM48 RBM4B RBM6 RBM8A RC3H2 RCE1 RCOR1 RCOR3 REC8 RECQL REEP6 RELCH RESF1 REV3L RFX1 RFX2 RFX3 RFX5 RFXANK RGS2 RGS20 RHOBTB3 RHOF RHOJ RIOK1 RIOX1 RIPOR3 RITA1 RLF RMI1 RNASE4 RNASEH1 RNF111 RNF115 RNF157 RNF167 RNF187 RNF220 RNF26 RNF31 RNF34 RNF38 RNF43 RNF44 RNF5 RNPS1 ROBO1 RPAIN RPL13A RPL18A RPL21 RPL22L1 RPL23 RPL23A RPL27A RPL32 RPL35 RPL35A RPL36 RPL37 RPL37A RPL39L RPL41 RPL5 RPL6 RPL7L1 RPL9 RPLP1 RPLP2 RPN2 RPP30 RPP38 RPRD2 RPS17 RPS23 RPS24 RPS26 RPS27A RPS6 RPS6KB1 RPS6KB2 RPS8 RPUSD4 RRAGA RRM2B RSPH3 RSPH4A RSRC1 RTF2 RTKN RTN4 RTP1 RUBCN RUFY1 RUVBL2 RXRB S100A11 S100A2 SAAL1 SACM1L SAFB SAFB2 SALL2 SARS2 SASH1 SAT1 SCAF11 SCAP SCFD1 SCYL2 SCYL3 SDC1 SDC2 SDCCAG8 SDE2 SDHAF3 SDHB SEC14L5 SEC23B SEC24A SEC31A SEC61G SELENOM SELENOP SEMA3A SEMA3C SEMA4C SEMA6A SENP2 SENP5 SERF2 SERINC3 SERP1 SERPINI1 SESN1 SETD1A SETD4 SETD5 SETDB2 SETMAR SF3A2 SF3B2 SFPQ SFR1 SFXN5 SGK1 SGK3 SGMS2 SGTA SH3BP4 SH3GL3 SHC1 SHC4 SHISA5 SHOC2 SHPK SHROOM3 SHTN1 SIN3A SIRAL1 SIRT1 SIVA1 SIX5 SKA2 SKAP2 SKP1 SKP2 SLC11A2 SLC16A7 SLC17A5 SLC1A3 SLC25A11 SLC25A23 SLC25A25 SLC25A45 SLC2A8 SLC35B1 SLC35D1 SLC35F2 SLC37A4 SLC39A1 SLC39A3 SLC39A7 SLC39A9 SLC3A2 SLC44A1 SLC4A8 SLC52A2 SLC60A2 SLC61A1 SLC7A11 SLCO5A1 SLFN13 SLFN5 SLMAP SLTM SLU7 SMAD1 SMAD6 SMARCA2 SMARCAD1 SMARCD1 SMARCE1 SMC3 SMC6 SMG7 SMG8 SMIM13 SMU1 SNAI2 SNAPIN SND1 SNRNP200 SNRNP27 SNRNP70 SNRPA SNRPD2 SNRPD3 SNRPE SNRPF SNRPG SNUPN SNX1 SNX13 SNX15 SNX16 SNX24 SNX5 SNX8 SOCS5 SOD2 SOSTDC1 SOWAHC SOX14 SOX15 SOX2 SOX6 SP1 SP3 SP4 SP8 SPAG7 SPAG9 SPECC1 SPG7 SPOP SPSB4 SPTAN1 SPTLC1 SPTY2D1 SRA1 SRF SRPRB SRRM1 SRSF1 SRSF10 SRSF11 SRSF2 SRSF3 SRSF6 SRSF7 SS18L2 SSBP1 SSH2 ST20-MTHFS STAG1 STAP2 STARD7 STAT3 STIP1 STK11IP STK35 STK40 STMN1 STRN STRN3 STT3A STX18 STX7 STXBP3 STYK1 STYX SUB1 SUCO SUGT1 SUN1 SUPT16H SWSAP1 SYBU SYF2 SYNCRIP SYS1 SYT1 SYT12 SYTL2 SYVN1 SZT2 TAF13 TAF5 TAF6 TAF9 TAGLN3 TANGO6 TANK TARS1 TATDN1 TBC1D1 TBC1D16 TBC1D17 TBC1D31 TBC1D9 TBCK TBK1 TBL3 TBP TBPL1 TBXAS1 TCAF1 TCF12 TCF7L2 TCN2 TCP11L1 TCTN1 TCTN3 TDG TECR TEDC1 TEF TENM2 TENT2 TENT5C TEPSIN TFAP2A TFB1M TFE3 TFPT TGIF1 TGS1 THAP1 THAP10 THAP11 THAP2 THAP5 THAP6 THAP8 THAP9 THBS2 THBS3 THBS4 THEM4 TIA1 TIGD3 TIMM13 TIMM17B TIMM21 TIMM44 TIMM9 TIPIN TJP2 TK1 TK2 TLE3 TLE4 TLE6 TLN1 TLN2 TM2D1 TMBIM4 TMED1 TMED2 TMEM138 TMEM141 TMEM182 TMEM218 TMEM230 TMEM242 TMEM256 TMEM258 TMEM259 TMEM33 TMEM39A TMEM44 TMEM45A TMEM68 TMEM69 TMEM87A TMPO TMPRSS4 TMSB10 TMSB4X TMX2 TNFAIP1 TNIK TNRC6B TNRC6C TOB2 TOM1L2 TOMM40 TOP1 TOP2B TOR1AIP1 TOR2A TOX4 TP53 TP53INP2 TPCN1 TPD52 TPD52L2 TPP2 TPR TPRA1 TRA2B TRABD2A TRAF4 TRAF7 TRAFD1 TRAIP TRAPPC8 TRDMT1 TRIB1 TRIM24 TRIM29 TRIM35 TRIM36 TRIM39 TRIM45 TRIM59 TRIQK TRMO TRMT1 TSC22D4 TSEN34 TSGA10 TSLIG1 TSPAN18 TTC14 TTC19 TTC32 TTC7A TTC8 TTF2 TTI2 TTYH3 TUBA1A TUBA1B TUBB2B TUBD1 TUBE1 TUFT1 TUT1 TXLNG TXNDC12 TXNDC17 TXNL4B TXNRD1 TYW1 TYW5 U2SURP UACA UBA1 UBAP2 UBAP2L UBC UBE2E3 UBE2I UBE2M UBE2Q2 UBE2R2 UBE2S UBE2Z UBE4B UBP1 UBQLN4 UBR4 UBXN2B UBXN4 UFC1 UFD1 UFM1 ULBP3 UMODL1 UNC13B UNC80 UNG UQCC6 USF1 USO1 USP1 USP22 USP30 USP32 USP37 USP45 USP48 USP5 USP53 USP54 USPL1 UTP18 UTP23 UXS1 VANGL2 VCAN VCP VDAC2 VEPH1 VEZT VIPAS39 VMA12 VMAC VMP1 VPS26A VPS33A VPS36 VPS37A VPS41 VPS45 VPS72 VRTN VTA1 WASF1 WASL WBP2 WDR43 WDR5 WDR54 WDR6 WDR62 WDR7 WDR89 WFIKKN1 WHAMM WHR1 WWTR1 XPO7 XRN2 XXYLT1 YAE1 YAP1 YBX1 YBX3 YIPF3 YJU2B YPEL5 YTHDF2 YWHAZ ZBED11 ZBED5 ZBTB10 ZBTB14 ZBTB18 ZBTB20 ZBTB35 ZBTB7B ZBTB8B ZBTB9 ZC3H12C ZC3H15 ZC3H7B ZCCHC7 ZCCHC8 ZCWPW1 ZDHHC1 ZDHHC24 ZDHHC5 ZER1 ZFAND3 ZFAND5 ZFAND6 ZFAT ZFC3H1 ZFP1 ZFP36L1 ZHX3 ZIC1 ZKSCAN5 ZMYND8 ZNF101 ZNF121 ZNF133 ZNF140 ZNF143 ZNF181 ZNF184 ZNF189 ZNF20 ZNF202 ZNF217 ZNF219 ZNF24 ZNF260 ZNF277 ZNF292 ZNF331 ZNF335 ZNF33A ZNF408 ZNF416 ZNF436 ZNF44 ZNF444 ZNF460 ZNF48 ZNF484 ZNF490 ZNF503 ZNF514 ZNF521 ZNF524 ZNF527 ZNF532 ZNF548 ZNF551 ZNF555 ZNF559 ZNF559-ZNF177 ZNF561 ZNF565 ZNF581 ZNF589 ZNF608 ZNF614 ZNF622 ZNF687 ZNF692 ZNF701 ZNF706 ZNF713 ZNF721 ZNF749 ZNF770 ZNF775 ZNF778 ZNF780A ZNF793 ZNF8 ZNF804A ZNF839 ZNF846 ZNF865 ZNF875 ZNFX1 ZNHIT1 ZNRD2 ZNRF1 ZNRF3 ZRANB3 ZSCAN2 ZSCAN20 ZSCAN23 ZSCAN31 ZSCAN5A ZSWIM4 ZSWIM7

Column: 41388_2025_3595_MOESM10_ESM.xlsx-Sheet1-Unnamed_1
Genes (359): AKT1 AKT2 AKT3 ANGPT1 ANGPT2 ANGPT4 AREG ARTN ATF2 ATF4 ATF6B BAD BCL2 BCL2L1 BCL2L11 BDNF BRCA1 C8orf44-SGK3 CASP9 CCND1 CCND2 CCND3 CCNE1 CCNE2 CD19 CDC37 CDK2 CDK4 CDK6 CDKN1A CDKN1B CHAD CHRM1 CHRM2 CHUK COL1A1 COL1A2 COL2A1 COL4A1 COL4A2 COL4A3 COL4A4 COL4A5 COL4A6 COL6A1 COL6A2 COL6A3 COL6A5 COL6A6 COL9A1 COL9A2 COL9A3 COMP CREB1 CREB3 CREB3L1 CREB3L2 CREB3L3 CREB3L4 CREB5 CRTC2 CSF1 CSF1R CSF3 CSF3R CSH1 CSH2 DDIT4 EFNA1 EFNA2 EFNA3 EFNA4 EFNA5 EGF EGFR EIF4B EIF4E EIF4E1B EIF4E2 EIF4EBP1 EPHA2 EPO EPOR ERBB2 ERBB3 ERBB4 EREG F2R FASLG FGF1 FGF10 FGF16 FGF17 FGF18 FGF19 FGF2 FGF20 FGF21 FGF22 FGF23 FGF3 FGF4 FGF5 FGF6 FGF7 FGF8 FGF9 FGFR1 FGFR2 FGFR3 FGFR4 FLT1 FLT3 FLT3LG FLT4 FN1 FOXO3 G6PC1 G6PC2 G6PC3 GDNF GH1 GH2 GHR GNB1 GNB2 GNB3 GNB4 GNB5 GNG10 GNG11 GNG12 GNG13 GNG2 GNG3 GNG4 GNG5 GNG7 GNG8 GNGT1 GNGT2 GRB2 GSK3B GYS1 GYS2 HGF HRAS HSP90AA1 HSP90AB1 HSP90B1 IBSP IFNA1 IFNA10 IFNA13 IFNA14 IFNA16 IFNA17 IFNA2 IFNA21 IFNA4 IFNA5 IFNA6 IFNA7 IFNA8 IFNAR1 IFNAR2 IFNB1 IGF1 IGF1R IGF2 IGH IKBKB IKBKG IL2 IL2RA IL2RB IL2RG IL3 IL3RA IL4 IL4R IL6 IL6R IL7 IL7R INS INSR IRS1 ITGA1 ITGA10 ITGA11 ITGA2 ITGA2B ITGA3 ITGA4 ITGA5 ITGA6 ITGA7 ITGA8 ITGA9 ITGAV ITGB1 ITGB3 ITGB4 ITGB5 ITGB6 ITGB7 ITGB8 JAK1 JAK2 JAK3 KDR KIT KITLG KRAS LAMA1 LAMA2 LAMA3 LAMA4 LAMA5 LAMB1 LAMB2 LAMB3 LAMB4 LAMC1 LAMC2 LAMC3 LPAR1 LPAR2 LPAR3 LPAR4 LPAR5 LPAR6 MAGI1 MAGI2 MAP2K1 MAP2K2 MAPK1 MAPK3 MCL1 MDM2 MET MLST8 MTCP1 MTOR MYB MYC NFKB1 NGF NGFR NOS3 NR4A1 NRAS NRTN NTF3 NTF4 NTRK1 NTRK2 OSM OSMR PCK1 PCK2 PDGFA PDGFB PDGFC PDGFD PDGFRA PDGFRB PDPK1 PGF PHLPP1 PHLPP2 PIK3AP1 PIK3CA PIK3CB PIK3CD PIK3CG PIK3R1 PIK3R2 PIK3R3 PIK3R5 PIK3R6 PKN1 PKN2 PKN3 PPP2CA PPP2CB PPP2R1A PPP2R1B PPP2R2A PPP2R2B PPP2R2C PPP2R2D PPP2R3A PPP2R3B PPP2R3C PPP2R5A PPP2R5B PPP2R5C PPP2R5D PPP2R5E PRKAA1 PRKAA2 PRKCA PRL PRLR PSPN PTEN PTK2 RAC1 RAF1 RBL2 RELA RELN RET RHEB RPS6 RPS6KB1 RPS6KB2 RPTOR RXRA SGK1 SGK2 SGK3 SOS1 SOS2 SPP1 STK11 SYK TCL1A TCL1B TEK TGFA THBS1 THBS2 THBS3 THBS4 THEM4 TLR2 TLR4 TNC TNN TNR TNXB TP53 TSC1 TSC2 VEGFA VEGFB VEGFC VEGFD VTN VWF YWHAB YWHAE YWHAG YWHAH YWHAQ YWHAZ
